Source: Rummagene, which extracts columns of genes from supplementary tables. Genes are given as human symbols even where the study used another organism, and not in the table's order.

Genes (30): SYT1, CPNE7, MACF1, MYO6, ADCY1, DGKG, RIT1, AHCYL1, FUS, PPM1F, NCALD, RBM22, MCFD2, SPARC, SPOCK1, PDCD6IP, CAMK1D, CHP1, USP32, GRM5, AGRN, BRAF, ATP5IF1, NEDD4, PHKB, HSPA5, DST, SYT11, SPTAN1, RAB3GAP1
Column: ijms-22-09870.nxml--Ensemble_Human
Caption: Two lists of calcium-target and calcium-regulating genes (Table 3 and **Table 4**)  Calcium-regulating signature genes identified in AS model miceENSG00000006283ENSG00000221823ENSG00000088832ENSG00000166598ENSG00000075142ENSG00000198668ENSG00000117152ENSG00000051108ENSG00000108953ENSG00000148834ENSG00000198836ENSG00000176171ENSG00000179915ENSG00000141480ENSG00000138031ENSG00000198947ENSG00000010810ENSG00000179218ENSG00000090020ENSG00000165283ENSG00000107758ENSG00000175197ENSG00000109689ENSG00000107745ENSG00000132535ENSG00000159363ENSG00000156642ENSG00000069966ENSG00000118515ENSG00000133112

Genes (30): NPTN, FYN, SGK1, ADCY3, DMD, ATP13A2, GNB5, PPP3CB, CACNA1G, RGS4, CALM1, BNIP3, DLG4, MICU1, OPA1, NRXN1, DDIT3, GSTO1, STOML2, ARRB2, SRI, FKBP1A, HSP90B1, HERPUD1, SLC9A1, PPP3R1, CALR, YWHAE, STIM2, TPT1
Column: ijms-22-09870.nxml--Ensemble_human

Paper: PMC8469403
